Gene lists read by software from the paper's tables and supplementary files (Rummagene). Names were converted to human gene symbols, whatever the organism studied; row order is not kept.

Genes (2038): A1CF A4GALT A4GNT AARS1 AASDHPPT ABCA4 ABCC3 ABCG5 ABCG8 ABHD14B ABHD17C ABHD3 ABHD6 ABLIM2 ABTB1 ACADS ACBD7 ACE ACHE ACKR3 ACKR4 ACMSD ACOT11 ACP3 ACP7 ACSS1 ACSS2 ACTG1 ACVR1B ADAM12 ADAM17 ADAM19 ADAM28 ADAMTS1 ADAMTS10 ADAMTS16 ADAMTS3 ADAMTS9 ADAMTSL1 ADAMTSL5 ADD2 ADGB ADGRG1 ADGRL3 ADH1A ADH1B ADH4 ADH6 ADK ADORA2B ADRA1B ADRA2A ADRB2 AEBP2 AGBL5 AGR2 AGR3 AGTRAP AHCYL2 AIM2 AJUBA AK6 AKAP19 AKR1B10 AKR7A3 AKR7L AKT3 AKTIP ALDH16A1 ALDH18A1 ALDH1A3 ALDH2 ALDH9A1 ALDOB ALDOC ALYREF AMBP AMELX AMIGO1 AMMECR1 AMN AMOT AMOTL2 AMPD2 AMZ2 ANAPC11 ANG ANKDD1B ANKRD13D ANKRD27 ANKRD33B ANKRD34B ANKRD40CL ANKRD65 ANKRD7 ANKRD9 ANKS4B ANKUB1 ANLN ANO7 ANXA1 ANXA10 ANXA13 ANXA4 ANXA7 AOC1 AP1G2 AP1M2 AP1S3 AP4B1 APAF1 APOBEC1 APOE APOLD1 APOM APPL2 AQP11 AQP12B AQP2 ARHGAP11A ARHGAP29 ARHGAP44 ARHGAP6 ARHGEF19 ARHGEF40 ARK2C ARL14EPL ARL15 ARL6IP6 ARMC1 ARMCX2 ARPC2 ARRB1 ARSB ARSF ARSI ARSJ ARSK ASAP1 ASB12 ASCC1 ASCL5 ASL ASPHD2 ASPNAT ASPRV1 ASRGL1 ATAD2 ATAT1 ATOH1 ATP10B ATP11A ATP1B1 ATP2A3 ATP2C2 ATP7B ATP8A1 ATRAID ATRNL1 ATXN2L ATXN7L2 AUNIP AURKA AXIN2 AXL B3GALNT1 B3GALT5 B4GALNT1 B4GAT1 BAG2 BAIAP2 BAIAP2L2 BARD1 BASP1 BATF3 BAZ1B BCAM BCAP29 BCAR3 BCL11B BCL2L13 BCL2L15 BCL9L BDKRB1 BDKRB2 BEND6 BEND7 BEX2 BICD2 BIRC5 BLM BLNK BMAL2 BMF BMP2 BMP3 BMP5 BNC2 BNIP5 BOLA2 BORCS6 BRINP1 BRIP1 BTD BTF3L4 BTG2 BTNL3 BTNL8 BTNL9 BUB1 BZW1 C12orf60 C12orf75 C16orf46 C18orf54 C1GALT1 C1orf116 C1orf141 C1orf198 C1orf21 C1orf210 C22orf23 C2CD4A C2CD4B C2orf69 C2orf72 C4BPB C4orf46 C5orf15 C5orf34 C6orf136 C8A C8orf88 C9orf152 CA13 CA14 CA3 CA9 CAB39L CACNA1C CACNA1D CACNA1E CACNG4 CADPS CALB1 CALML4 CALU CAMK1D CAMSAP3 CAPN5 CAPN8 CAPN9 CAPNS2 CAPSL CARD11 CARD6 CARD9 CARMIL1 CARMIL2 CARMIL3 CASK CASKIN1 CASP8 CASR CAST CATSPERB CAV1 CAV2 CAVIN2 CBARP CBS CBX1 CBX5 CBY1 CCDC102A CCDC183 CCDC198 CCDC74B CCDC8 CCL24 CCN1 CCNA2 CCNB1 CCND1 CCNDBP1 CCNF CCNYL1 CCR3 CCR6 CCR9 CCRL2 CD200R1 CD300LF CD33 CD38 CD4 CD40 CD9 CDC20 CDC23 CDC25C CDC42EP3 CDC45 CDC50B CDC6 CDCA3 CDCA4 CDCA5 CDH15 CDH16 CDH2 CDH26 CDHR2 CDHR5 CDK17 CDK18 CDK5RAP2 CDKL3 CDV3 CDX2 CEACAM6 CEBPA CEBPB CELSR1 CENPA CENPE CENPH CENPI CENPN CENPO CENPQ CENPW CEP120 CEP128 CEP131 CEP170B CEP20 CEP55 CEP85 CERCAM CERS1 CERS3 CES2 CETN3 CFAP126 CFAP144 CFAP20 CFAP206 CFAP20DC CFAP299 CFAP44 CFAP52 CFAP54 CFAP65 CFAP90 CFHR1 CFL2 CFTR CGAS CGB7 CGN CH25H CHAF1B CHCT1 CHD4 CHDH CHEK1 CHMP1A CHRFAM7A CHRNA7 CHST11 CHST15 CHST3 CHST5 CHSY3 CHTF18 CIDEB CILK1 CILP2 CIP2A CISH CKAP2 CKAP2L CKM CKMT1A CKMT1B CKS1B CLASP1 CLCA2 CLCF1 CLDN14 CLDN18 CLDN2 CLDN23 CLDN8 CLDND1 CLEC1A CLEC2B CLEC2D CLEC7A CLGN CLIC4 CLIP1 CLIP4 CLMB CLMP CLTC CLXN CLYBL CMBL CMKLR2 CMPK1 CMTM3 CMTM7 CNBP CNGB1 CNIH3 CNN3 CNNM1 CNOT9 CNTN5 CNTNAP3 COA1 COG2 COL1A2 COL21A1 COL27A1 COL28A1 COL6A1 COL6A2 COL8A1 COL8A2 COLGALT2 COLQ COP1 COPS4 COPS7A COPS8 COQ10B COQ8A CORO1A CORO1C CPA4 CPED1 CPLANE1 CPNE5 CPNE9 CPSF3 CRABP2 CRACD CRACR2B CREB3L1 CRIPTO CRLS1 CROCC2 CRTC1 CRYL1 CSE1L CSGALNACT2 CSNK1E CSNK2A2 CSRP2 CST3 CTF1 CTNNA3 CTSE CTSS CTSV CUEDC1 CWC22 CXADR CYB561 CYB5R3 CYP24A1 CYP27C1 CYP2C18 CYP2C19 CYP2C9 CYP2J2 CYP2S1 CYP3A4 CYP3A5 CYP3A7 CYP4F12 CYP4F2 CYP4F22 CYSTM1 DAPK2 DARS1 DAW1 DBF4B DBNL DCBLD2 DDAH1 DDC DDIAS DDIT4 DDIT4L DDX18 DDX46 DDX47 DEGS2 DENND5A DEPDC1 DGKI DGKQ DHFR DIAPH3 DIO2 DIPK1C DIRAS1 DIRAS2 DIRAS3 DISP1 DLX2 DMBT1 DMC1 DNAH11 DNAH12 DNAH8 DNAI4 DNAJA2 DNAJA3 DNAJB4 DNAL4 DNER DNM2 DNPH1 DOCK2 DOP1B DPYD DQX1 DRAP1 DRC1 DRC10 DSC3 DSCC1 DSE DTHD1 DTNA DTX2 DUOX2 DUOXA2 DUSP8 DYNLT2B DYSF E2F1 EARS2 ECHDC3 EDARADD EDEM3 EDN3 EFCC1 EFEMP1 EFHD1 EFNA1 EFNB3 EGFR EID3 EIF2S1 EIF2S2 EIF3C EIF4A3 EIF4E3 EIF4H ELF3 ELL2 ELOVL4 ELOVL5 EMC1 EME1 EMG1 EML1 EMP1 ENAM ENO1 ENPP5 ENTPD2 ENTPD5 EPGN EPHA10 EPHB3 EPHX2 EPS8 EPS8L3 EQTN ERBB2 ERBB3 ERCC1 ERCC3 ERCC4 ERCC6L ERCC8 EREG ERGIC2 ERICH5 ERN2 ERRFI1 ESAM ESRRA ETF1 ETFBKMT ETNK1 ETS1 ETV7 EVA1B EVC EVX1 EXOC3L4 EXOC6 EXOSC6 EYA1 F11 F2R FADS1 FAIM2 FAM149A FAM168B FAM171A1 FAM171B FAM177B FAM217A FAM221A FAM228B FAM234B FAM3D FANCA FANCB FANCF FANCI FAT2 FAT3 FBLIM1 FBN2 FBP1 FBP2 FBXL22 FBXO17 FBXO27 FBXO36 FBXO5 FCAMR FCGRT FEN1 FER1L6 FERMT2 FFAR4 FGD1 FGD4 FGF20 FGF5 FGFBP1 FGFBP2 FGFR1 FGFR2 FGFR4 FHDC1 FHIP1B FHIT FHOD3 FIGN FILIP1L FJX1 FKBP1B FLRT1 FLRT2 FLVCR1 FMNL1 FMO5 FMOD FN3KRP FNBP1 FNDC3B FNDC4 FNDC5 FNIP2 FOS FOSB FOSL1 FOXA2 FOXA3 FOXD3 FOXD4 FOXH1 FOXJ1 FOXK2 FOXM1 FOXN4 FOXP1 FOXP2 FOXP4 FOXRED2 FRAT1 FRAT2 FREM2 FRG2B FRMD6 FSAF1 FST FSTL1 FTO FUT2 FUT3 FUT4 FUT6 FXR1 FYB1 FYRD1 FYTTD1 FZD6 FZD7 FZD9 G0S2 GALC GALM GALNT10 GALNT4 GALNT8 GANAB GAPDH GAS2 GAS6 GATA3 GATA6 GBE1 GCKR GCNT1 GCOM1 GCSH GDE1 GDF5 GDPD2 GFPT1 GFPT2 GGA2 GGH GGT5 GGT7 GHRHR GIMAP8 GINS1 GINS2 GINS3 GINS4 GJB1 GJC1 GKN1 GKN2 GLB1L GLCE GLI3 GLIPR1 GLIS2 GLOD5 GLRB GLT8D2 GLYCTK GMDS GMFG GMPS GNA11 GNB4 GNG2 GNPAT GOLT1B GOT2 GP1BB GP2 GPBAR1 GPD1 GPM6B GPN1 GPNMB GPR143 GPR156 GPR160 GPR17 GPR19 GPR3 GPR37 GPR37L1 GPR68 GPR87 GPRIN2 GPRIN3 GPS1 GPSM1 GPT GPX2 GPX7 GRAMD1B GREB1 GRID2 GRIN3B GRPEL1 GRTP1 GRXCR2 GSDMA GSDMB GSDMC GSKIP GSPT1 GSTM3 GSTM4 GTF3C1 GTF3C3 GTSE1 GUCY2C GYG1 H2AZ1 H2BC21 H3-3A HABP2 HACD1 HAPLN4 HAPSTR1 HAS2 HASPIN HAT1 HAUS5 HBEGF HCAR2 HCAR3 HCLS1 HCRT HDAC9 HDGFL3 HDHD3 HECTD3 HEPH HERC4 HERC5 HFM1 HHLA2 HID1 HIF3A HIP1R HIPK2 HIRIP3 HJURP HLA-G HLTF HMGA2 HMGCLL1 HMGCS2 HMGXB4 HMMR HNF1A HNF4A HNF4G HOXC5 HPDL HPGD HPS1 HR HROB HS3ST5 HS6ST2 HSD11B2 HSD17B2 HSF2BP HSPA13 HSPA2 HSPA9 HTR2B HTR2C HTR3A HTR7 HYAL1 HYDIN IARS1 ICA1 ICOSLG IDO1 IFITM10 IFT172 IFT20 IFT56 IFT88 IGF2 IGFBP3 IGSF8 IGSF9 IGSF9B IHH IKBIP IKZF2 IL12B IL20RB IL23R IL2RG IL31RA IL38 IL6 IL7R INAVA INS-IGF2 INSC INSIG1 IP6K3 IPO11 IQCE IQGAP2 IRF8 IRX3 ISM1 ISM2 ISY1-RAB43 ISYNA1 ITCH ITGA11 ITGA4 ITIH1 ITLN1 ITPK1 ITPRIPL2 IVL IYD JADE2 JAK2 JAK3 JHY JPT2 JTB KALRN KANK3 KARS1 KATNAL1 KCNC4 KCNE1 KCNE3 KCNH4 KCNH8 KCNJ11 KCNJ12 KCNJ3 KCNJ5 KCNJ9 KCNK10 KCNK2 KCNK5 KCNK7 KCNMB4 KCNN1 KCNQ1 KCNQ5 KCTD12 KCTD14 KCTD5 KDM7A KIAA2012 KIF12 KIF13A KIF17 KIF18A KIF18B KIF20A KIF23 KIF26B KIF2A KIF2C KIF4A KIFC3 KIRREL1 KLC3 KLC4 KLF5 KLHDC2 KLHDC7B KLHL4 KLHL5 KLK1 KLK5 KLRC2 KLRC3 KLRC4 KLRD1 KLRK1 KNSTRN KNTC1 KPNA2 KREMEN1 KRT5 KRT81 KRT83 KRTAP5-10 KRTAP5-2 KRTAP5-5 KRTCAP2 KY KYAT1 KYNU LACTB2 LAMA4 LAMP5 LAPTM5 LARGE1 LARP6 LAT2 LCN10 LDHB LDHD LEPR LFNG LGALS1 LGALS3 LGALS4 LGALS9 LGMN LGR4 LGR5 LHX2 LHX6 LHX9 LIMD2 LIMK1 LIMS1 LIPK LIPN LIPT2 LMAN2L LMNB1 LMO4 LMTK1 LOC124900286 LOX LPAR1 LPCAT4 LPIN1 LRCH1 LRFN1 LRG1 LRP11 LRP12 LRP1B LRRC23 LRRC25 LRRC31 LRRC34 LRRC42 LRRC66 LRRC75A LRRC75B LRRC8A LRRIQ1 LSM7 LSP1 LTBP1 LTBP2 LTBR LYPD3 LYZ LZTS3 M6PR MAD2L1 MAD2L2 MAFG MAGEC3 MAK MAN2B1 MAP1A MAP3K20 MAP3K21 MAP3K3 MAP3K4 MAPK10 MAPK11 MAPK15 MAPRE1 MARCHF3 MARCHF7 MARS1 MAST3 MATN2 MBP MCAM MCC MCF2L MCHR1 MCM10 MCM2 MCM4 MCM5 MCM6 MCTP1 MCU MDFIC MEAK7 MED27 MEI4 MEIS2 MELK MET METTL17 MFAP2 MFSD2B MGLL MGP MGST1 MGST2 MGST3 MICAL1 MICALL1 MID2 MINAR1 MISP MISP3 MKRN2OS MLLT11 MMADHC MMD MMP15 MMP2 MMRN2 MMS22L MNX1 MOAP1 MOB3B MOGAT2 MON1A MPC2 MRAP2 MRGPRX3 MRPL28 MRPL38 MRPL51 MRPL58 MRPS23 MRPS7 MRTO4 MS4A8 MSANTD3 MSH5 MSH6 MST1R MT2A MTARC1 MTBP MTERF2 MTHFD1L MTIF3 MTMR11 MTRFR MTSS2 MUC1 MUC13 MUC17 MUC3A MUCL1 MXD4 MYBL1 MYBL2 MYCBPAP MYCL MYCN MYH14 MYH9 MYL4 MYO1A MYO1D MYO5A MYO7B MYOM1 MYRF MYZAP NAA50 NAB1 NAB2 NACAD NACC1 NACC2 NADSYN1 NALCN NAMPT NANOG NAP1L1 NAP1L2 NBEAL2 NCAPD2 NCAPG NCAPG2 NCAPH NCCRP1 NCEH1 NCF1 NCK1 NCKAP1 NDE1 NDRG2 NDUFC2 NDUFC2-KCTD14 NDUFS1 NECAB2 NEMP1 NEMP2 NETO2 NEURL3 NFAM1 NFIL3 NGFR NHERF4 NIBAN2 NID1 NID2 NIF3L1 NIN NINJ2 NIP7 NIPAL1 NIPAL4 NKX1-2 NKX2-8 NLN NMD3 NMRAL1 NMUR1 NOCT NOG NOL11 NOMO1 NOSTRIN NOX4 NPAS1 NPAS3 NPC1L1 NPHP3 NPY4R NR0B2 NR1H4 NR1I2 NR3C1 NR3C2 NRG1 NRG2 NRP2 NRROS NRSN2 NSD2 NTAQ1 NTN5 NUAK1 NUDCD1 NUDCD2 NUDT14 NUDT19 NUDT21 NUP188 NUP205 NUP85 NUP93 OAF OARD1 OCEL1 ODF2 OGFOD1 OLFML2A OLR1 OMP ONECUT1 ONECUT2 ONECUT3 OPRL1 ORAI2 ORC1 ORC6 OSBPL7 OSER1 OSGEP OSGEPL1 OSGIN2 OTC OVGP1 P2RX4 P2RX5 P2RX7 PACS2 PANX2 PAQR7 PAQR8 PARD6G PARVB PBLD PCDH18 PCK1 PCNX2 PCSK5 PCSK7 PCYT1B PDCD1 PDCD10 PDCD1LG2 PDE3A PDE4C PDGFC PDIA2 PDX1 PEG10 PELI1 PELO PERM1 PES1 PF4V1 PFDN1 PFDN4 PFKFB2 PFKL PFKP PFN2 PFN4 PGAP4 PGBD2 PGC PHETA1 PHF5A PHGR1 PHKA1 PHLDA1 PHLDB3 PHTF2 PI16 PIAS1 PIAS3 PIEZO1 PIEZO2 PIGH PIGR PIK3AP1 PIK3C2B PIMREG PIP5K1B PIWIL1 PIWIL2 PIWIL4 PKD1L2 PKDCC PKIA PKMYT1 PLA2G10 PLA2G2A PLA2G4F PLAC8 PLAU PLCB3 PLCB4 PLCE1 PLEKHA6 PLEKHH1 PLEKHJ1 PLIN4 PLK1 PLK4 PLLP PLOD1 PLPPR5 PLS1 PLS3 PLXNA1 PLXNA2 PLXNB1 PMAIP1 PNP PNPLA2 POC1B-GALNT4 POF1B POGLUT3 POLE3 POLR1G POLR2C POLR2D POPDC1 POPDC3 POU2AF2 POU2AF3 POU3F3 POU5F1 PPAT PPFIBP2 PPIG PPIP5K1 PPP1R13B PPP1R14D PPP1R1B PPP2R5A PPP4R4 PPT1 PRC1 PRDM16 PRICKLE1 PRKAB1 PRKAR1A PRKAR2B PRKCD PRLR PROM1 PRPF4 PRPF40A PRPS1 PRR11 PRR15 PRR15L PRR29 PRSS16 PRSS23 PRSS53 PSG5 PSG8 PSG9 PSMB7 PSMC3IP PSMC5 PSMD12 PSMD14 PSMD2 PSMD5 PSMD7 PSORS1C1 PTGER2 PTH2R PTPN1 PTPN13 PTPN18 PTPN22 PTPRN2 PTPRQ PTPRS PTPRT PTPRU PTTG1 PTX3 PWWP3B PYGL QPRT QSOX1 RAB11FIP4 RAB20 RAB23 RAB25 RAB28 RAB29 RAB31 RAB3B RAB3C RAB4A RAB8B RABGGTA RAC3 RACGAP1 RAD21 RAD23B RAD51AP1 RAD54L RAET1E RAET1G RALGPS1 RAPGEF5 RAPGEFL1 RASA1 RASEF RASGEF1A RASGRP3 RASL11A RASSF7 RASSF8 RBFOX2 RBL1 RBM28 RBM47 RBMS1 RBMS3 RBP7 RC3H2 RCN1 RCSD1 RDH12 RDX RECQL REEP1 REEP6 REG4 REPS2 RETREG1 RETSAT REXO5 RFC1 RFC2 RFC3 RFLNB RFTN2 RFWD3 RFX8 RGCC RGS13 RGS17 RGS20 RGS7 RHBDF2 RHEBL1 RHNO1 RHOU RIC8B RILPL1 RIMKLA RIOX2 RIPK3 RMDN2 RMI2 RMND5A RNASE1 RNASE4 RNASET2 RND3 RNF103 RNF128 RNF150 RNF183 RNF186 RNF19B RNF217 RNF4 RNF40 RNPEP RNPS1 ROBO1 ROPN1L RPA1 RPE RPGRIP1L RPL26L1 RPRM RPS27L RPS28 RPS6KB1 RPS6KL1 RPTOR RRM2 RRN3 RSRC1 RTL8B RTTN RUMY2 RUMY4 RXFP1 RXRA RYK S100A12 S100A2 S100A8 S100A9 S1PR3 S1PR5 SACK1A SACK1D SACK1E SAMD13 SAMD5 SAPCD1 SARM1 SAXO5 SCAMP5 SCGB2A1 SCGN SCHIP1 SCIN SCNN1G SCTR SCYL3 SDCBP2 SDR16C5 SEC14L1 SEL1L3 SELENBP1 SEMA3A SEMA3C SEMA3D SEMA4G SEMA6D SEMG1 SENP2 SEPTIN2 SEPTIN5 SEPTIN7 SEPTIN9 SERPINA4 SERPINB1 SERPINB6 SERPINE1 SERPINI1 SERTAD2 SESN1 SET SFRP5 SFTA2 SFTPA1 SFTPA2 SGCE SGK2 SGO2 SGSM1 SGTB SH2B3 SH2D5 SH2D6 SH2D7 SH3BGRL2 SH3GL2 SH3RF1 SH3RF2 SHANK1 SHC2 SHCBP1 SHH SHOC1 SHROOM2 SHROOM3 SIK1 SIM2 SIPA1L2 SIRAL1 SIRT4 SIX1 SIX4 SKA1 SKA2 SKIDA1 SLAIN1 SLAIN2 SLAMF6 SLC10A5 SLC12A2 SLC12A5 SLC16A12 SLC16A14 SLC16A3 SLC17A4 SLC19A2 SLC19A3 SLC1A1 SLC20A1 SLC22A23 SLC25A12 SLC25A16 SLC25A17 SLC26A3 SLC26A5 SLC26A6 SLC28A3 SLC2A2 SLC30A10 SLC35C1 SLC35F2 SLC37A1 SLC37A2 SLC38A2 SLC39A14 SLC39A5 SLC3A1 SLC3A2 SLC40A1 SLC41A2 SLC43A1 SLC44A3 SLC44A4 SLC45A1 SLC45A3 SLC46A3 SLC47A1 SLC4A10 SLC4A4 SLC5A1 SLC5A3 SLC5A9 SLC67A1 SLC68A1 SLC6A11 SLC6A19 SLC6A2 SLC6A20 SLC7A4 SLC7A5 SLC7A6 SLC7A8 SLC9A2 SLC9A3 SLC9B2 SLCO2A1 SLCO2B1 SLCO3A1 SLCO4C1 SLF1 SMARCAL1 SMC2 SMC4 SMCO4 SMIM24 SMIM31 SMIM32 SMO SMPD3 SMPD4 SMPDL3A SMURF2 SNAI2 SNAPC1 SNCG SNX24 SNX31 SORBS1 SORD SOWAHD SOX18 SPAG5 SPAG9 SPART SPATA12 SPATA13 SPATA24 SPATA31H1 SPC25 SPIN4 SPINK1 SPINK4 SPIRE2 SPMAP2L SPN SPOCK2 SPOCK3 SPPL2B SPR SPSB1 SPTBN1 SPTLC1 SRGAP1 SRGN SRL SRP68 SRRM3 SSBP3 SSH1 SSTR1 ST13 ST6GALNAC1 ST6GALNAC2 ST6GALNAC6 ST8SIA4 ST8SIA6 STAP2 STIP1 STK17A STMN1 STMN3 STRAP STRIT1 STXBP6 STYXL1 SUCLG2 SULT1A1 SUMO2 SUSD5 SYDE1 SYK SYN1 SYN2 SYNC SYNPO2 SYT1 SYT13 SYTL2 TAC3 TACC3 TAF10 TAMALIN TATDN3 TBC1D2 TBX2 TBXAS1 TCEA2 TCEA3 TCEAL4 TCF4 TCF7L1 TDRD3 TEDC2 TEKT1 TEKTIP1 TENT4B TENT5A TENT5B TEP1 TESC TEX11 TEX14 TFAP2C TFCP2L1 TFEC TFF1 TFPI2 TFR2 TGFB2 TGM2 TGM4 THBS1 THRSP TICAM2 TIMELESS TIMM10B TIMP1 TINAG TINCR TJP3 TK1 TLDC2 TLL1 TLL2 TLN2 TLX1 TM4SF19 TM4SF20 TM4SF4 TM4SF5 TM6SF1 TM6SF2 TM9SF3 TMC5 TMED7-TICAM2 TMEFF1 TMEFF2 TMEM121 TMEM121B TMEM125 TMEM132C TMEM150B TMEM163 TMEM171 TMEM185B TMEM190 TMEM221 TMEM229B TMEM237 TMEM238L TMEM253 TMEM255A TMEM278 TMEM38A TMEM40 TMEM52B TMEM74B TMEM82 TMEM86A TMEM97 TMEM98 TMEM9B TMPRSS11D TMPRSS11E TMPRSS11F TMPRSS3 TMPRSS6 TMTC3 TMTC4 TNC TNFRSF11A TNFRSF18 TNFRSF1A TNFRSF21 TNFRSF6B TNFSF12 TNFSF12-TNFSF13 TNFSF13 TNIK TNNT1 TNNT3 TOP1 TOX2 TP63 TPD52 TPD52L2 TPI1 TPM1 TPMT TPX2 TRABD2B TRAM1L1 TRIM10 TRIM15 TRIM2 TRIM23 TRIM31 TRIM37 TRIM40 TRIM55 TRIM67 TRIM68 TRIP13 TRMT112 TRNP1 TROAP TRPC6 TRPM4 TRPM5 TSEN15 TSGA13 TSHZ2 TSPAN19 TSPAN3 TSPAN8 TSPO2 TSSK1B TTC13 TTC27 TTC29 TTC39A TTC39B TTC7B TTK TTR TTYH2 TUBA1B TUBA4B TUBB2A TUBB4A TUBB6 TUBD1 TULP1 TULP3 TWSG1 TXNDC2 TXNDC9 TYMP UBA6 UBA7 UBE2C UBE2E3 UBE2I UBFD1 UBTD1 UBXN2A UCHL1 UNC45B UNC5CL UNC93A UPK2 UPK3B UQCC4 USH1C USP10 USP3 USP31 USP37 USP5 UTP4 UXS1 VAV1 VDR VEGFC VENTX VGLL3 VILL VIM VIPR1 VMP1 VRK2 VRTN VSIG2 VSTM5 VTN VWDE VWF WBP11 WBP2 WDFY1 WDHD1 WDR31 WDR38 WDR49 WDR86 WNT10A WNT7B WNT9A XPNPEP2 XPNPEP3 XPO6 XPOT XRCC5 XRCC6 XTBD1 XYLT1 YIPF4 YWHAG YWHAQ ZACN ZBBX ZBED2 ZBTB10 ZBTB18 ZBTB7B ZC3H12C ZC3H15 ZC3H7B ZCWPW1 ZDHHC13 ZDHHC18 ZDHHC21 ZEB2 ZFHX2 ZFP36 ZFP36L2 ZFPM1 ZFYVE16 ZFYVE27 ZG16 ZGRF1 ZKSCAN2 ZMYND15 ZNF124 ZNF189 ZNF195 ZNF211 ZNF219 ZNF367 ZNF385B ZNF443 ZNF444 ZNF474 ZNF513 ZNF557 ZNF57 ZNF700 ZNF703 ZNF750 ZNF763 ZNF792 ZNF799 ZNF814 ZNF823 ZNF843 ZNF853 ZRANB3 ZSCAN16 ZSWIM5
Column: NIHMS958964-supplement-4.xlsx-TumorCompartment-EnsemblID
Caption: possibility to rigorously analyze the carcinogenic processes of tumor cells in a subtype-specific approach (**Table S3**)

Genes (2051): A1CF A4GALT A4GNT AARS1 AASDHPPT ABCA4 ABCC3 ABCG5 ABCG8 ABHD14B ABHD17C ABHD3 ABHD6 ABLIM2 ABTB1 ACADS ACBD7 ACE ACHE ACKR3 ACKR4 ACMSD ACOT11 ACP3 ACP7 ACSS1 ACSS2 ACTG1 ACTL10 ACVR1B ADAM12 ADAM17 ADAM19 ADAM28 ADAMTS1 ADAMTS10 ADAMTS16 ADAMTS3 ADAMTS9 ADAMTSL1 ADAMTSL5 ADD2 ADGB ADGRG1 ADGRL3 ADH1A ADH1B ADH4 ADH6 ADK ADORA2B ADRA1B ADRA2A ADRB2 AEBP2 AGBL5 AGR2 AGR3 AGTRAP AHCYL2 AIM2 AJUBA AKAP19 AKR1B10 AKR7A3 AKR7L AKT3 AKTIP ALDH16A1 ALDH18A1 ALDH1A3 ALDH2 ALDH9A1 ALDOB ALDOC ALYREF AMBP AMELX AMIGO1 AMMECR1 AMN AMOT AMOTL2 AMPD2 AMZ2 ANAPC11 ANG ANKDD1B ANKRD13D ANKRD27 ANKRD33B ANKRD34B ANKRD40CL ANKRD65 ANKRD7 ANKRD9 ANKS4B ANKUB1 ANLN ANO7 ANXA1 ANXA10 ANXA13 ANXA4 ANXA7 ANXA8 AOC1 AP1G2 AP1M2 AP1S3 AP4B1 APAF1 APOBEC1 APOE APOLD1 APOM APPL2 AQP11 AQP12B AQP2 AREG ARHGAP11A ARHGAP29 ARHGAP44 ARHGAP6 ARHGEF19 ARHGEF40 ARK2C ARL14EPL ARL15 ARL6IP6 ARMC1 ARMCX2 ARPC2 ARRB1 ARSB ARSF ARSI ARSJ ARSK ASAP1 ASB12 ASCC1 ASCL5 ASL ASPHD2 ASPNAT ASPRV1 ASRGL1 ATAD2 ATAT1 ATOH1 ATP10B ATP11A ATP1B1 ATP2A3 ATP2C2 ATP7B ATP8A1 ATRAID ATRNL1 ATXN2L ATXN7L2 AUNIP AURKA AXIN2 AXL B3GALNT1 B3GALT5 B4GALNT1 BAG2 BAIAP2 BAIAP2L2 BARD1 BASP1 BATF3 BAZ1B BCAM BCAP29 BCAR3 BCL11B BCL2L13 BCL2L15 BCL9L BDKRB1 BDKRB2 BEND6 BEND7 BEX2 BICD2 BIRC5 BLM BLNK BMAL2 BMF BMP2 BMP3 BMP5 BNC2 BNIP5 BOLA2 BORCS6 BRINP1 BRIP1 BTD BTF3L4 BTG2 BTNL3 BTNL8 BTNL9 BUB1 BZW1 C12orf60 C12orf75 C16orf46 C18orf54 C1GALT1 C1orf116 C1orf141 C1orf198 C1orf21 C1orf210 C22orf23 C2CD4A C2CD4B C2orf69 C2orf72 C4BPB C4orf46 C5orf15 C5orf34 C6orf136 C8A C8orf88 C9orf152 CA13 CA14 CA3 CA9 CAB39L CACNA1C CACNA1D CACNA1E CACNG4 CADPS CALB1 CALML4 CALU CAMK1D CAMSAP3 CAPN5 CAPN8 CAPN9 CAPNS2 CAPSL CARD11 CARD6 CARD9 CARMIL1 CARMIL2 CARMIL3 CASK CASKIN1 CASP8 CASR CAST CATSPERB CAV1 CAV2 CAVIN2 CBARP CBS CBX1 CBX5 CBY1 CCDC102A CCDC183 CCDC198 CCDC74B CCDC8 CCL14 CCL15 CCL24 CCL5 CCN1 CCNA2 CCNB1 CCND1 CCNDBP1 CCNF CCNYL1 CCR3 CCR6 CCR9 CCRL2 CD200R1 CD300LF CD33 CD38 CD4 CD40 CD9 CDC20 CDC23 CDC25C CDC42EP3 CDC45 CDC50B CDC6 CDCA3 CDCA4 CDCA5 CDH15 CDH16 CDH2 CDH26 CDHR2 CDHR5 CDK17 CDK18 CDK5RAP2 CDKL3 CDV3 CDX2 CEACAM6 CEBPA CEBPB CELSR1 CENPA CENPE CENPH CENPI CENPN CENPO CENPQ CENPW CEP120 CEP128 CEP170B CEP20 CEP55 CEP85 CERCAM CERS1 CERS3 CES2 CETN3 CFAP126 CFAP144 CFAP20 CFAP20DC CFAP299 CFAP44 CFAP52 CFAP54 CFAP65 CFAP90 CFHR1 CFL2 CFTR CGAS CGB7 CGN CH25H CHAF1B CHCT1 CHD4 CHDH CHEK1 CHMP1A CHN2 CHRFAM7A CHRNA7 CHST11 CHST15 CHST3 CHST5 CHSY3 CHTF18 CIDEB CILK1 CILP2 CIP2A CISD3 CISH CKAP2 CKAP2L CKM CKMT1A CKMT1B CKS1B CLASP1 CLCA2 CLCF1 CLDN14 CLDN18 CLDN2 CLDN23 CLDN8 CLDND1 CLEC1A CLEC2B CLEC2D CLEC7A CLGN CLIC4 CLIP1 CLIP4 CLMB CLMP CLTC CLXN CLYBL CMBL CMKLR2 CMPK1 CMTM3 CMTM7 CNBP CNGB1 CNIH3 CNN3 CNNM1 CNOT9 CNTN5 CNTNAP3 COA1 COG2 COL1A2 COL21A1 COL27A1 COL28A1 COL6A1 COL6A2 COL8A1 COL8A2 COLGALT2 COLQ COP1 COPS4 COPS7A COPS8 COQ10B COQ8A CORO1A CORO1C CPA4 CPED1 CPLANE1 CPNE5 CPNE9 CPSF3 CRABP2 CRACD CRACR2B CREB3L1 CRIPTO CRLS1 CRTC1 CRYL1 CSE1L CSGALNACT2 CSNK1E CSNK2A2 CSRP2 CST3 CTF1 CTNNA3 CTSE CTSS CTSV CUEDC1 CWC22 CXADR CYB561 CYB5R3 CYP24A1 CYP27C1 CYP2C18 CYP2C19 CYP2C9 CYP2J2 CYP2S1 CYP3A4 CYP3A5 CYP3A7 CYP4F12 CYP4F2 CYP4F22 CYSTM1 DAPK2 DARS1 DAW1 DBF4B DBNL DCBLD2 DDAH1 DDC DDIAS DDIT4 DDIT4L DDX18 DDX46 DDX47 DEGS2 DENND5A DEPDC1 DGKI DGKQ DHFR DIAPH3 DIO2 DIPK1C DIRAS1 DIRAS2 DIRAS3 DISP1 DLX2 DMBT1 DMC1 DNAH11 DNAH12 DNAH8 DNAI4 DNAJA2 DNAJA3 DNAJB4 DNAL4 DNER DNM2 DNPH1 DOCK2 DOP1B DPYD DQX1 DRAP1 DRC1 DRC10 DSC3 DSCC1 DSE DTHD1 DTNA DTX2 DUOX2 DUOXA2 DUSP14 DUSP8 DYNLT2B DYSF E2F1 EARS2 ECHDC3 EDARADD EDEM3 EDN3 EFCC1 EFEMP1 EFHD1 EFNA1 EFNB3 EGFR EID3 EIF2S1 EIF2S2 EIF3C EIF4A3 EIF4E3 EIF4H ELF3 ELL2 ELOVL4 ELOVL5 EMC1 EME1 EMG1 EML1 EMP1 ENAM ENO1 ENPP5 ENTPD2 ENTPD5 EPGN EPHA10 EPHB3 EPHX2 EPS8 EPS8L3 EQTN ERBB2 ERBB3 ERCC1 ERCC3 ERCC4 ERCC6L ERCC8 EREG ERGIC2 ERICH5 ERN2 ERRFI1 ESAM ESRRA ETF1 ETFBKMT ETNK1 ETS1 ETV7 EVA1B EVC EVX1 EXOC3L4 EXOC6 EXOSC6 EYA1 F11 F2R FADS1 FAIM2 FAM149A FAM168B FAM171A1 FAM171B FAM177B FAM217A FAM221A FAM228B FAM234B FAM3D FANCA FANCB FANCF FANCI FAT2 FAT3 FBLIM1 FBN2 FBP1 FBP2 FBXL22 FBXO17 FBXO27 FBXO36 FBXO5 FCAMR FCGRT FEN1 FER1L6 FERMT2 FFAR4 FGD1 FGD4 FGF20 FGF5 FGFBP1 FGFBP2 FGFR1 FGFR2 FGFR4 FHDC1 FHIP1B FHIT FHOD3 FIGN FILIP1L FJX1 FKBP1B FLRT1 FLRT2 FLVCR1 FMNL1 FMO5 FMOD FN3KRP FNBP1 FNDC3B FNDC4 FNDC5 FNIP2 FOS FOSB FOSL1 FOXA2 FOXA3 FOXD3 FOXD4 FOXD4L6 FOXH1 FOXJ1 FOXK2 FOXM1 FOXN4 FOXP1 FOXP2 FOXP4 FOXRED2 FRAT1 FRAT2 FREM2 FRG2B FRMD6 FSAF1 FST FSTL1 FTO FUT2 FUT3 FUT4 FUT6 FXR1 FYB1 FYRD1 FYTTD1 FZD6 FZD7 FZD9 G0S2 GABRQ GALC GALM GALNT10 GALNT4 GALNT8 GANAB GAPDH GAS2 GAS6 GATA3 GATA6 GBE1 GCKR GCNT1 GCOM1 GCSH GDE1 GDF5 GDPD2 GFPT1 GFPT2 GGA2 GGH GGT5 GGT7 GHRHR GIMAP8 GINS1 GINS2 GINS3 GINS4 GJB1 GJC1 GKN1 GKN2 GLB1L GLCE GLI3 GLIPR1 GLIS2 GLOD5 GLRB GLT8D2 GLYCTK GMDS GMFG GMPS GNA11 GNB4 GNG2 GNPAT GOLT1B GOT2 GP1BB GP2 GPBAR1 GPD1 GPM6B GPN1 GPNMB GPR143 GPR156 GPR160 GPR17 GPR19 GPR3 GPR37 GPR37L1 GPR68 GPR87 GPRIN2 GPRIN3 GPS1 GPSM1 GPT GPX2 GPX7 GRAMD1B GREB1 GRID2 GRIN3B GRPEL1 GRTP1 GRXCR2 GSDMA GSDMB GSDMC GSKIP GSPT1 GSTM3 GSTM4 GTF3C1 GTF3C3 GTSE1 GUCY2C GYG1 H2AZ1 H2BC21 H3-3A HABP2 HACD1 HAPLN4 HAPSTR1 HAS2 HASPIN HAT1 HAUS5 HBEGF HCAR2 HCAR3 HCLS1 HCRT HDAC9 HDGFL3 HDHD3 HECTD3 HEPH HERC4 HERC5 HFM1 HHLA2 HID1 HIF3A HIP1R HIPK2 HIRIP3 HJURP HLA-G HLTF HMGA2 HMGCLL1 HMGCS2 HMGXB4 HMMR HNF1A HNF1B HNF4A HNF4G HOXC5 HPDL HPGD HPS1 HR HROB HS3ST5 HS6ST2 HSD11B2 HSD17B2 HSF2BP HSPA13 HSPA2 HSPA9 HTR2B HTR2C HTR3A HTR7 HYAL1 HYDIN IARS1 ICA1 ICOSLG IDO1 IFITM10 IFT172 IFT20 IFT56 IFT88 IGF2 IGFBP3 IGSF8 IGSF9 IGSF9B IHH IKBIP IKBKE IKZF2 IL12B IL20RB IL23R IL2RG IL31RA IL38 IL6 IL7R INAVA INS-IGF2 INSC INSIG1 IP6K3 IPO11 IQCE IQCJ-SCHIP1 IQGAP2 IRF8 IRX3 ISM1 ISM2 ISY1-RAB43 ISYNA1 ITCH ITGA11 ITGA4 ITIH1 ITLN1 ITPK1 ITPRIPL2 IVL IYD JADE2 JAK2 JAK3 JHY JTB KALRN KANK3 KARS1 KATNAL1 KCNC4 KCNE1 KCNE3 KCNH4 KCNH8 KCNJ11 KCNJ12 KCNJ3 KCNJ5 KCNJ9 KCNK10 KCNK2 KCNK5 KCNK7 KCNMB4 KCNN1 KCNQ1 KCNQ5 KCTD12 KCTD14 KCTD5 KDM7A KIF12 KIF13A KIF17 KIF18A KIF18B KIF20A KIF23 KIF26B KIF2A KIF2C KIF4A KIFC3 KIRREL1 KLC3 KLC4 KLF14 KLF5 KLHDC2 KLHDC7B KLHL4 KLHL5 KLK1 KLK5 KLRC2 KLRC3 KLRC4 KLRC4-KLRK1 KLRD1 KLRK1 KNSTRN KNTC1 KPNA2 KREMEN1 KRT5 KRT81 KRT83 KRTAP5-10 KRTAP5-2 KRTAP5-5 KRTCAP2 KY KYAT1 KYNU LACTB2 LAMA4 LAMP5 LAPTM5 LARGE1 LARP6 LAT2 LCN10 LCN6 LDHB LDHD LENG9 LEPR LFNG LGALS1 LGALS3 LGALS4 LGALS9 LGMN LGR4 LGR5 LHX2 LHX6 LHX9 LIMD2 LIMK1 LIMS1 LIPK LIPN LIPT2 LMAN2L LMNB1 LMO4 LMTK1 LOX LPAR1 LPCAT4 LPIN1 LRCH1 LRFN1 LRG1 LRP11 LRP12 LRP1B LRRC23 LRRC25 LRRC31 LRRC34 LRRC42 LRRC66 LRRC75A LRRC75B LRRC8A LRRIQ1 LSM7 LSP1 LTBP1 LTBP2 LTBR LYPD3 LYZ LZTS3 M6PR MAD2L1 MAD2L2 MAFG MAGEC3 MAGIX MAK MAN2B1 MAP1A MAP3K20 MAP3K21 MAP3K3 MAP3K4 MAPK10 MAPK11 MAPK15 MAPRE1 MARCHF3 MARCHF7 MAST3 MATN2 MBP MCAM MCC MCF2L MCHR1 MCM10 MCM2 MCM4 MCM5 MCM6 MCTP1 MCU MDFIC MEAK7 MED27 MEI4 MEIS2 MELK MET METTL17 MFAP2 MFSD2B MGLL MGP MGST1 MGST2 MGST3 MICAL1 MICALL1 MID2 MINAR1 MISP MKRN2OS MLLT11 MMADHC MMD MMP12 MMP15 MMP2 MMRN2 MMS22L MNX1 MOAP1 MOB3B MOGAT2 MON1A MPC2 MRAP2 MRGPRX3 MRPL28 MRPL38 MRPL51 MRPL58 MRPS23 MRPS7 MRTO4 MS4A8 MSANTD3 MSANTD3-TMEFF1 MSH5 MSH6 MST1R MT2A MTARC1 MTBP MTERF2 MTHFD1L MTIF3 MTMR11 MTRFR MTSS2 MUC1 MUC13 MUC17 MUC3A MUCL1 MXD4 MYBL1 MYBL2 MYCBPAP MYCL MYCN MYH14 MYH9 MYL4 MYO1A MYO1D MYO5A MYO7B MYOM1 MYRF MYZAP NAA50 NAB1 NAB2 NACAD NACC1 NACC2 NADSYN1 NALCN NAMPT NANOG NAP1L1 NAP1L2 NBEAL2 NCAPD2 NCAPG NCAPG2 NCAPH NCCRP1 NCEH1 NCF1 NCK1 NCKAP1 NDE1 NDRG2 NDUFC2 NDUFC2-KCTD14 NDUFS1 NECAB2 NEMP1 NEMP2 NETO2 NEURL3 NFAM1 NFIL3 NGFR NHERF4 NIBAN2 NID1 NID2 NIF3L1 NIN NINJ2 NIP7 NIPAL1 NIPAL4 NKX1-2 NKX2-8 NLN NMD3 NMRAL1 NMUR1 NOCT NOG NOL11 NOMO1 NOMO2 NOSTRIN NOX4 NPAS1 NPAS3 NPC1L1 NPHP3 NPY4R NR0B2 NR1H4 NR1I2 NR3C1 NR3C2 NRG1 NRG2 NRP2 NRROS NRSN2 NSD2 NTAQ1 NTN5 NUAK1 NUDCD1 NUDCD2 NUDT14 NUDT19 NUDT21 NUP188 NUP205 NUP85 NUP93 OAF OARD1 OCEL1 ODF2 OGFOD1 OLFML2A OLR1 OMP ONECUT1 ONECUT2 ONECUT3 OPRL1 ORAI2 ORC1 ORC6 OSBPL7 OSER1 OSGEP OSGEPL1 OSGIN2 OTC OVGP1 P2RX4 P2RX5 P2RX7 PACS2 PANX2 PAQR7 PAQR8 PARD6G PARVB PBLD PCDH18 PCK1 PCNX2 PCSK5 PCSK7 PCYT1B PDCD1 PDCD10 PDCD1LG2 PDE3A PDE4C PDGFC PDIA2 PDX1 PEG10 PELI1 PELO PERM1 PES1 PF4V1 PFDN1 PFDN4 PFKFB2 PFKL PFKP PFN2 PFN4 PGAP4 PGBD2 PGC PGGT1B PHETA1 PHF5A PHGR1 PHKA1 PHLDA1 PHLDB3 PHTF2 PI16 PIAS1 PIAS3 PIEZO1 PIEZO2 PIGH PIGR PIK3AP1 PIK3C2B PIMREG PIP5K1B PIWIL1 PIWIL2 PIWIL4 PKD1L2 PKDCC PKIA PKMYT1 PLA2G10 PLA2G2A PLA2G4F PLAC8 PLAU PLCB3 PLCB4 PLCE1 PLEKHA6 PLEKHH1 PLEKHJ1 PLIN4 PLK1 PLK4 PLLP PLOD1 PLPPR5 PLS1 PLS3 PLXNA1 PLXNA2 PLXNB1 PMAIP1 PNLIPRP2 PNP PNPLA2 POC1B-GALNT4 POF1B POGLUT3 POLE3 POLR1G POLR2C POLR2D POPDC1 POPDC3 POU2AF2 POU2AF3 POU3F3 POU5F1 PPAT PPFIBP2 PPIG PPIP5K1 PPP1R13B PPP1R14D PPP1R1B PPP2R5A PPP4R4 PPT1 PRC1 PRDM16 PRICKLE1 PRKAB1 PRKAR1A PRKAR2B PRKCD PRLR PROM1 PRPF4 PRPF40A PRPS1 PRR11 PRR15 PRR15L PRR29 PRRC2B PRSS16 PRSS23 PRSS53 PSG5 PSG8 PSG9 PSMB7 PSMC3IP PSMC5 PSMD12 PSMD14 PSMD2 PSMD5 PSMD7 PSORS1C1 PTGER2 PTH2R PTPN1 PTPN13 PTPN18 PTPN22 PTPRN2 PTPRQ PTPRS PTPRT PTPRU PTTG1 PTX3 PWWP3B PYGL QPRT QSOX1 RAB11FIP4 RAB20 RAB23 RAB25 RAB28 RAB29 RAB31 RAB3B RAB3C RAB4A RAB8B RABGGTA RAC3 RACGAP1 RAD21 RAD23B RAD51AP1 RAD54L RAET1E RAET1G RALGPS1 RAPGEF5 RAPGEFL1 RASA1 RASEF RASGEF1A RASGRP3 RASL11A RASSF7 RASSF8 RBFOX2 RBL1 RBM28 RBM47 RBMS1 RBMS3 RBP7 RC3H2 RCN1 RCSD1 RDH12 RDX RECQL REEP1 REEP6 REG4 REPS2 RETREG1 RETSAT RFC1 RFC2 RFC3 RFLNA RFLNB RFTN2 RFWD3 RFX8 RGCC RGS13 RGS17 RGS20 RGS7 RHBDF2 RHEBL1 RHNO1 RHOU RIC8B RILPL1 RIMKLA RIOX2 RIPK3 RMDN2 RMI2 RMND5A RNASE1 RNASE4 RNASET2 RND3 RNF103 RNF128 RNF150 RNF183 RNF186 RNF19B RNF217 RNF4 RNF40 RNPEP RNPS1 ROBO1 ROPN1L RPA1 RPE RPGRIP1L RPL26L1 RPRM RPS27L RPS28 RPS6KB1 RPS6KL1 RPTOR RRM2 RRN3 RSRC1 RTL8B RTTN RUMY2 RUMY4 RXFP1 RXRA RYK S100A12 S100A2 S100A8 S100A9 S1PR3 S1PR5 SACK1A SACK1D SACK1E SAMD13 SAMD5 SAPCD1 SARM1 SAXO5 SCAMP5 SCGB2A1 SCGN SCHIP1 SCIN SCNN1G SCTR SCYL3 SDCBP2 SDR16C5 SEC14L1 SEL1L3 SELENBP1 SEMA3A SEMA3C SEMA3D SEMA4G SEMA6D SEMG1 SENP2 SEPTIN5 SEPTIN7 SEPTIN9 SERPINA4 SERPINB1 SERPINB6 SERPINE1 SERPINI1 SERTAD2 SESN1 SET SFRP5 SFTA2 SFTPA1 SFTPA2 SGCE SGK2 SGO2 SGSM1 SGTB SH2B3 SH2D5 SH2D6 SH2D7 SH3BGRL2 SH3GL2 SH3RF1 SH3RF2 SHANK1 SHC2 SHCBP1 SHH SHOC1 SHROOM2 SHROOM3 SIK1 SIM2 SIPA1L2 SIRAL1 SIRT4 SIX1 SIX4 SKA1 SKA2 SKIDA1 SLAIN1 SLAIN2 SLAMF6 SLC10A5 SLC12A2 SLC12A5 SLC16A12 SLC16A14 SLC16A3 SLC17A4 SLC19A2 SLC19A3 SLC1A1 SLC20A1 SLC22A23 SLC25A12 SLC25A16 SLC25A17 SLC26A3 SLC26A5 SLC26A6 SLC28A3 SLC2A2 SLC30A10 SLC35C1 SLC35F2 SLC37A1 SLC37A2 SLC38A2 SLC39A14 SLC39A5 SLC3A1 SLC3A2 SLC40A1 SLC41A2 SLC43A1 SLC44A3 SLC44A4 SLC45A1 SLC45A3 SLC46A3 SLC47A1 SLC4A10 SLC4A4 SLC5A1 SLC5A3 SLC5A9 SLC67A1 SLC68A1 SLC6A11 SLC6A19 SLC6A2 SLC6A20 SLC7A4 SLC7A5 SLC7A6 SLC7A8 SLC9A2 SLC9A3 SLC9B2 SLCO2A1 SLCO2B1 SLCO3A1 SLCO4C1 SLF1 SMARCAL1 SMC2 SMC4 SMCO4 SMIM24 SMO SMPD3 SMPD4 SMPDL3A SMURF2 SNAI2 SNAPC1 SNCG SNX24 SNX31 SORBS1 SORD SOWAHD SOX18 SPAG5 SPAG9 SPART SPATA12 SPATA13 SPATA24 SPATA31H1 SPC25 SPIN4 SPINK1 SPINK4 SPIRE2 SPMAP2L SPN SPOCK2 SPOCK3 SPPL2B SPR SPSB1 SPTBN1 SPTLC1 SRGAP1 SRGN SRL SRP68 SRRM3 SRSF8 SSBP3 SSH1 SSTR1 ST13 ST6GALNAC1 ST6GALNAC2 ST6GALNAC6 ST8SIA4 ST8SIA6 STAP2 STIP1 STK17A STMN1 STMN3 STRAP STXBP6 STYXL1 SUCLG2 SULT1A1 SUMO2 SUSD5 SYDE1 SYK SYN1 SYN2 SYNC SYNPO2 SYT1 SYT13 SYTL2 TAC3 TACC3 TAF10 TAF9 TAMALIN TATDN3 TBC1D2 TBX2 TBXAS1 TCEA2 TCEA3 TCEAL4 TCF4 TCF7L1 TDRD3 TEDC2 TEKT1 TEKTIP1 TENT4B TENT5A TENT5B TEP1 TESC TEX11 TEX14 TFAP2C TFCP2L1 TFEC TFF1 TFPI2 TFR2 TGFB2 TGM2 TGM4 THBS1 THRSP TICAM2 TIMELESS TIMM10B TIMP1 TINAG TINCR TJP3 TK1 TLDC2 TLL1 TLL2 TLN2 TLX1 TM4SF19 TM4SF20 TM4SF4 TM4SF5 TM6SF1 TM6SF2 TM9SF3 TMC5 TMED7-TICAM2 TMEFF1 TMEFF2 TMEM121 TMEM121B TMEM125 TMEM132C TMEM150B TMEM163 TMEM171 TMEM185B TMEM190 TMEM221 TMEM229B TMEM237 TMEM238L TMEM253 TMEM255A TMEM278 TMEM38A TMEM40 TMEM52B TMEM74B TMEM82 TMEM86A TMEM97 TMEM98 TMEM9B TMPRSS11D TMPRSS11E TMPRSS11F TMPRSS3 TMPRSS6 TMTC3 TMTC4 TNC TNFRSF11A TNFRSF18 TNFRSF1A TNFRSF21 TNFRSF6B TNFSF12 TNFSF12-TNFSF13 TNFSF13 TNIK TNNT1 TNNT3 TOP1 TOX2 TP63 TPD52 TPD52L2 TPI1 TPM1 TPMT TPX2 TRABD2B TRAM1L1 TRIM10 TRIM15 TRIM2 TRIM23 TRIM31 TRIM37 TRIM40 TRIM55 TRIM67 TRIM68 TRIP13 TRMT112 TRNP1 TROAP TRPC6 TRPM4 TRPM5 TSEN15 TSGA13 TSHZ2 TSPAN19 TSPAN3 TSPAN8 TSPO2 TSSK1B TTC13 TTC27 TTC29 TTC39A TTC39B TTC7B TTK TTR TTYH2 TUBA1B TUBA4B TUBB2A TUBB4A TUBB6 TUBD1 TULP1 TULP3 TWSG1 TXNDC2 TXNDC9 TYMP UBA6 UBA7 UBE2C UBE2E3 UBE2I UBFD1 UBTD1 UBXN2A UCHL1 UNC45B UNC5CL UNC93A UPK2 UPK3B UQCC4 USH1C USP10 USP3 USP31 USP37 USP5 UTP4 UXS1 VAV1 VDR VEGFC VENTX VGLL3 VILL VIM VIPR1 VMP1 VRK2 VRTN VSIG2 VSTM5 VTN VWDE VWF WBP11 WBP2 WDFY1 WDHD1 WDR31 WDR38 WDR49 WDR86 WNT10A WNT7B WNT9A XPNPEP2 XPNPEP3 XPO6 XPOT XRCC5 XRCC6 XTBD1 XYLT1 YIPF4 YWHAG YWHAQ ZACN ZBBX ZBED2 ZBTB10 ZBTB18 ZBTB7B ZC3H12C ZC3H15 ZC3H7B ZCWPW1 ZDHHC13 ZDHHC18 ZDHHC21 ZEB2 ZFHX2 ZFP36 ZFP36L2 ZFPM1 ZFYVE16 ZFYVE27 ZG16 ZGRF1 ZKSCAN2 ZMYND15 ZNF124 ZNF189 ZNF195 ZNF211 ZNF219 ZNF367 ZNF385B ZNF443 ZNF444 ZNF474 ZNF513 ZNF557 ZNF57 ZNF700 ZNF703 ZNF750 ZNF763 ZNF792 ZNF799 ZNF814 ZNF823 ZNF843 ZNF853 ZRANB3 ZSCAN16 ZSWIM5
Column: NIHMS958964-supplement-4.xlsx-TumorCompartment-GeneSymbol
Caption: possibility to rigorously analyze the carcinogenic processes of tumor cells in a subtype-specific approach (**Table S3**)

Paper: PMC6082139 (part 1 of 4)
